Paper: PMC8284754
Source: Rummagene, which extracts columns of genes from supplementary tables. Genes are given as human symbols even where the study used another organism, and not in the table's order.

Column: medi-100-e26574-s001.xls-Sheet1-Genesymbol
Caption: Supplemental Digital Content
Genes (758): A2M, A4GALT, ABHD2, ACSS3, ACTA2, ACTG2, ADAM12, ADAM8, ADAMTS12, ADAMTS2, ADAMTS3, ADAP2, ADARB1, ADCY3, ADD1, ADSL, AEBP1, AGGF1, AGMAT, AIF1, AKAP13, AKT3, ALDH1A3, ALPL, AMD1, ANGPT2, ANGPTL2, ANGPTL4, ANTXR1, ANXA1, ANXA2, ANXA5, APBB1, APBB2, APLNR, APOD, APOE, APOL6, ARHGAP24, ARHGAP29, ARID3A, ARL2BP, ARL4C, ARPC2, ARPP19, ASPN, ATP6V0C, ATP6V0E1, ATP6V1D, ATP6V1E1, AURKA, AXL, BASP1, BCAT1, BCHE, BCL6B, BCL7A, BGN, BHLHE41, BICC1, BIRC5, BMERB1, BNC2, BRCA1, BRIP1, BUB1, BZW2, C19orf73, C1R, C1S, C1orf54, C5AR1, C7, CACNA1C, CACNB3, CALB2, CALD1, CALHM2, CAND2, CAPG, CAPN2, CAPZB, CAV1, CAV2, CBX6, CCDC102B, CCDC80, CCL2, CCL20, CCN2, CCN4, CCNA2, CCNB1, CCNF, CD109, CD163, CD248, CD320, CD34, CD36, CD59, CD63, CD93, CDC25A, CDC25C, CDC6, CDC7, CDCA3, CDH11, CDH5, CDIPT, CDK1, CDK2, CDKN1C, CDR2L, CDT1, CENPA, CENPE, CEP250, CFH, CHAF1A, CHEK1, CHST15, CILP, CLDN5, CLEC11A, CLEC14A, CLIP1, CLU, CMSS1, CNN1, CNPY4, COL10A1, COL11A1, COL12A1, COL13A1, COL14A1, COL18A1, COL1A1, COL1A2, COL3A1, COL4A1, COL5A1, COL5A2, COL5A3, COL6A1, COL6A2, COL6A3, COL8A2, COLEC12, COMP, COPS7B, COPZ2, CORO2B, COX7A1, CPE, CPXM1, CRABP1, CRABP2, CRISPLD2, CRLF1, CRMP1, CSF1R, CSPG4, CSRP2, CSTF1, CTSK, CTSZ, CWF19L1, CXCL1, CXCL2, CXCL3, CYBRD1, CYP1B1, CZIB, DAAM2, DACT1, DBF4, DCHS1, DCLRE1A, DCLRE1B, DCN, DCTN2, DENND3, DEPDC5, DGKA, DHFR, DHX15, DHX57, DIO2, DLC1, DNA2, DNAJC4, DNAJC7, DNM1, DNPEP, DOK5, DPYD, DPYSL3, DTYMK, DYSF, EBF1, EBF2, ECSCR, EDIL3, EFEMP1, EFEMP2, EFHD1, EGR2, EGR3, EID1, ELK3, ELN, EMILIN1, EMP1, EMP3, ENG, ENPEP, ENTPD1, ENTR1, EPB41, EPHA3, EPHA4, EPHB2, EPYC, ERG, ESAM, ESM1, ETS1, ETV5, EVC, EWSR1, EXO1, EZH2, F13A1, FABP4, FANCI, FAP, FARP2, FBL, FBLN1, FBLN2, FBLN5, FBN1, FBRS, FBXL7, FEN1, FERMT2, FES, FEZ1, FGFR1, FIBIN, FILIP1L, FKBP10, FKBP15, FLNC, FLT1, FN1, FOLR2, FOXC1, FOXC2, FRAT2, FRY, FSCN1, FST, FSTL1, FUT4, FXN, FXR2, FXYD6, FYN, GABARAP, GAL3ST4, GAR1, GAS1, GAS7, GASK1B, GCNT2, GEM, GEMIN7, GFI1, GFPT2, GGT5, GINS1, GINS3, GIPC1, GJA4, GLI2, GLIPR1, GLIS3, GLT8D1, GLT8D2, GMNN, GNA15, GNAO1, GNB1, GNG11, GOLIM4, GPM6B, GPNMB, GPR137B, GPR157, GPR4, GPR68, GPRASP1, GPRC5B, GPX3, GPX7, GREM1, GSTM5, GUF1, GZMB, H2AX, HACL2, HAS1, HAUS5, HCFC1R1, HDAC7, HELLS, HEXA, HEYL, HIC1, HIVEP2, HJURP, HMGB2, HNRNPD, HOOK2, HOPX, HOXA4, HOXA5, HOXA7, HOXB2, HS3ST2, HS3ST3A1, HSD17B6, HSPB7, HSPG2, HTR2B, HTRA1, HUWE1, HYAL2, IFRD2, IGF1, IGFBP3, IGFBP5, IGFBP6, IL12A, IL17RB, IL4R, ILK, INHBA, INPP5K, IQGAP1, IRF1, IRF8, ISLR, ITGA11, ITGA3, ITGA7, ITGAM, ITGB1, JAKMIP2, KANK2, KCNE4, KCNJ8, KDM6B, KDR, KHK, KIF11, KIF15, KIF20B, KIF26B, KIF2A, KIFAP3, KIFC3, KLC1, KLF9, KLHL11, KLK8, KRT16, KRT6A, KRT6B, LAMA3, LAMA4, LAMB3, LAMC1, LAMC2, LAMP2, LBH, LDB2, LGALS1, LMCD1, LMNB1, LMOD1, LOX, LOXL1, LOXL4, LPL, LRP1, LRRC15, LRRC17, LRRN4CL, LSM6, LTBP2, LTC4S, LUM, LY6H, LY86, LZTS1, MAD2L1, MAFB, MAGED1, MAGEL2, MAP1A, MAP3K13, MAP3K2, MAP7D1, MAPK3, MAPKAPK5, MARCO, MARS2, MCM10, MEF2C, MEIS2, METTL8, METTL9, MFAP4, MFAP5, MFGE8, MGP, MITF, MKI67, MKS1, MLLT11, MMP11, MMP19, MMP2, MMRN2, MN1, MRC1, MRC2, MRPL44, MS4A7, MSLN, MSR1, MXRA5, MXRA8, MYB, MYBL2, MYC, MYCT1, MYH11, MYL9, MYLK, MYO19, MYOF, NAP1L3, NAP1L4, NCAPD3, NCAPG2, NCAPH, NDEL1, NDFIP1, NEFH, NEIL3, NEU3, NEXN, NGFR, NHSL2, NID2, NOG, NOL11, NOP16, NOS2, NOTCH4, NOVA2, NOX4, NPTX1, NR2F1, NRP2, NT5DC2, NUCLEOLIN, NUP205, NUP210, NUP50, NUP85, ODC1, OLFML2A, OLFML2B, OLFML3, OLR1, OMD, ORC1, PABPC4L, PACS1, PAEP, PAFAH1B1, PAICS, PALLD, PALMD, PAMR1, PARVA, PASK, PAXIP1, PBK, PBXIP1, PCDH17, PCDH9, PCDHB11, PCOLCE, PCSK5, PDGFB, PDGFRA, PDGFRB, PDGFRL, PDLIM3, PDLIM4, PDLIM7, PDZRN4, PEAR1, PEG3, PGR, PHF1, PHLDA1, PHLDB2, PILRA, PJA2, PLA2G5, PLAGL2, PLAT, PLAU, PLAUR, PLCL1, PLD2, PLEC, PLK2, PLK4, PLN, PLSCR4, PLXND1, PODN, PODXL, POLE2, POLR1G, POLR3G, POSTN, PPIC, PPID, PPL, PPP1R14A, PPP1R3C, PRELP, PRMT1, PRR5, PRRX1, PRRX2, PSMG1, PSPC1, PTGER3, PTGIS, PTHLH, PTN, PTPN12, PTRH2, PTTG1, PTTG1IP, PURA, PXDN, QKI, RACGAP1, RAD54L, RAI14, RANBP1, RARRES2, RASIP1, RASL12, RBL1, RBM15, RBM34, RBMS1, RBMS3, RBPMS, RCAN2, RCN3, RDX, RECQL4, RELB, RFC4, RGL2, RGS16, RGS3, RGS4, RGS5, RHOC, RHOJ, RIN2, RNF11, RNF7, ROBO4, RORA, RPLP2, RRM2, RRP1B, RUNX2, RUVBL2, S100A11, S100A4, S100A6, SAFB2, SCARA3, SCARF2, SCEL, SCG2, SDC2, SDS, SEC14L1, SELPLG, SERPINF1, SERPING1, SERPINH1, SERTAD2, SETBP1, SF3A3, SFPQ, SFRP4, SFXN3, SGCD, SGK1, SH3GLB1, SHC1, SIGLEC1, SKA1, SKAP1, SKAP2, SLC12A2, SLC12A4, SLC19A1, SLC22A17, SLC24A3, SLC39A1, SLC7A6, SMAD1, SNCA, SNED1, SNRPF, SOX11, SOX13, SOX17, SPAG5, SPAG7, SPARC, SPARCL1, SPOCK1, SPP1, SPTBN5, SRRT, ST3GAL1, STAB1, STARD7, STIL, STK11, STX12, STX4, STX8, SULF1, SUPV3L1, SYNPO, SYT11, TACC3, TAGLN, TATDN2, TCEAL2, TCEAL4, TCF3, TGFA, TGFB1I1, TGFB2, TGFBR2, THBD, THBS1, THBS2, THBS4, THSD7A, THY1, TIE1, TIMM13, TIMP1, TIMP2, TJP1, TM4SF18, TM4SF4, TMBIM4, TMEM119, TMEM161A, TMEM255A, TMEM87A, TMPO, TNFAIP6, TNFRSF12A, TNFRSF1A, TNFSF4, TNS1, TOP2A, TPM1, TPM2, TPST1, TPX2, TRA2B, TRAIP, TREM2, TRIM25, TRIOBP, TRMU, TRO, TROAP, TSC22D3, TSHZ2, TTF2, TUBA1A, TXNL4B, TYROBP, TYRP1, UBE2C, UBE2N, UBQLN2, UHRF1, UNG, URB2, UTP20, VAMP2, VAMP8, VASN, VASP, VCAN, VCL, VGLL3, VIM, VSIG4, VWF, WDHD1, WDR13, WDR18, WDR4, WDR43, WDR45, XYLB, XYLT1, YIPF6, ZBED2, ZCCHC24, ZEB1, ZEB2, ZFAND3, ZNF117, ZNF142, ZNF471, ZNF521, ZWINT
